Paper: PMC13668564
Gene lists read by software from the paper's tables and supplementary files (Rummagene). Names were converted to human gene symbols, whatever the organism studied; row order is not kept.

Column: SupplementaryFile1.xlsx-S2A_Program_genes-Unnamed_2
Genes (118): ACTA2, AIF1, APOE, AURKA, AURKB, B2M, BIRC5, C1QA, C1QB, C1QC, CA9, CCL5, CCNB1, CCNB2, CD163, CD2, CD274, CD3D, CD3E, CD68, CD74, CD8A, CD8B, CDC20, CDK1, CENPF, CIITA, COL1A1, COL1A2, COL3A1, COL6A1, CSF1R, CTSS, CXCL10, CXCL12, CXCL9, CXCR3, CXCR4, DCN, ENTPD1, FAP, FCGR1A, FCGR3A, FN1, GBP1, GBP5, GNLY, GZMA, GZMB, HAVCR2, HIF1A, HLA-A, HLA-B, HLA-C, HLA-DPA1, HLA-DPB1, HLA-DQA1, HLA-DQB1, HLA-DRA, HLA-DRB1, HMGB2, IFNG, IL7R, IRF1, LCK, LGALS3, LGALS9, LOX, LST1, LUM, LYZ, MARCO, MCM2, MCM3, MCM4, MCM6, MCM7, MKI67, MMP2, MMP9, MRC1, MS4A7, MSR1, NKG7, PCNA, PDCD1, PDGFRB, PECAM1, POSTN, PRF1, PSMB8, PSMB9, RRM2, SMAD3, SPARC, SPP1, STAT1, STMN1, TAGLN, TAP1, TAP2, TGFB1, TGFB2, TGFBR1, TGFBR2, THY1, TIMP1, TK1, TOP2A, TREM2, TYMS, TYROBP, UBE2C, VCAN, VEGFA, VIM, VSIG4, ZAP70

Column: SupplementaryFile1.xlsx-S3A_Gene_matching-Unnamed_7
Genes (7): CD8B, FCGR3A, HLA-B, HLA-DRB1, HMGB2, LGALS9, TGFB1
